Paper: PMC5496816
Gene lists read by software from the paper's tables and supplementary files (Rummagene). Names were converted to human gene symbols, whatever the organism studied; row order is not kept.

Column: v1.xml-Table_1-TLR
Genes (7): TLR10, TLR5, TLR7, TLR9, TLR4, TLR8, TLR3
